Paper: PMC11825472
Gene lists read by software from the paper's tables and supplementary files (Rummagene). Names were converted to human gene symbols, whatever the organism studied; row order is not kept.

Column: fped-13-1505830.nxml-Table_1-Gene_symbol
Genes (8): FLNC, DSP, LMNA, PLN, SCN5A, BAG3, TTN, RBM20
